Paper: PMC9678516
Source: Rummagene, which extracts columns of genes from supplementary tables. Genes are given as human symbols even where the study used another organism, and not in the table's order.

Column: medi-101-e31690.nxml--Name
Caption: name, betweenness centrality, total centrality, clustering coefficient, degree, eccentricity, radiality, and topological coefficient (Table **1**)  Topological analysis of Tengli Kangliu Decoction (TKD) on colorectal adenomas (CRA) (Top 20)PTGS2CXCL8ESR1RELAIL1BCASP3MMP9CCND1HSP90AA1MYCEGFRSTAT3MAPK3IL6TNFJUNMAPK8MAPK1TP53AKT1
Genes (20): AKT1, CASP3, CCND1, CXCL8, EGFR, ESR1, HSP90AA1, IL1B, IL6, JUN, MAPK1, MAPK3, MAPK8, MMP9, MYC, PTGS2, RELA, STAT3, TNF, TP53
